Source: Rummagene, which extracts columns of genes from supplementary tables. Genes are given as human symbols even where the study used another organism, and not in the table's order.

Genes (17): CCL2 TNF IL1A IL9 GAPDH CSF3 IL12B CCL5 IL3 IL10 IL5 IFNG IL4 IL1B IL2 IL6 CSF2
Column: jiac143_supplementary_data.doc-0-Genes

Paper: PMC9047237
